Paper: PMC9428445
Source: Rummagene, which extracts columns of genes from supplementary tables. Genes are given as human symbols even where the study used another organism, and not in the table's order.

Column: Data_Sheet_1.xlsx-ST2-Unnamed_4
Caption: Cox proportional hazard regression framework, all four miRNAs were significant with p < 0.05 (**Supplementary Table 1**)  Click here for additional data file
Genes (50): IGFBP5 DLX5 BAP1 YAP1 LAMC2 ALOX5AP GEMIN2 MDM2 PTPRD KRAS MAPK12 DDR1 PRC1 MAP2K4 ELMO2 DHFR NRG1 CLOCK DTL TYMS MYH9 ZEB1 PLK1 STAT5B RAC1 CYP1B1 DYRK1A TOP2A ETS1 ERBIN WDR37 ZFPM2 DNMT3A BCL2 KLHL20 PODXL TGFB2 MAPK7 FNDC3B BACE1 PITX2 PRKACB HIF1A CTBP2 IGF1R SIRT1 MAPK1 SET CTNNB1 ZEB2
